Paper: PMC12653815
Source: Rummagene, which extracts columns of genes from supplementary tables. Genes are given as human symbols even where the study used another organism, and not in the table's order.

Column: jimaging-11-00385.nxml-Table_3-Group
Genes (7): GPANK1 CLIC1 MSH5 WHR1 BAG6 PRB3 C6orf47
